Paper: PMC3908289
Source: Rummagene, which extracts columns of genes from supplementary tables. Genes are given as human symbols even where the study used another organism, and not in the table's order.

Column: jsrm-07-029.nxml--Genes_Samples
Caption: Shows comparative analysis of stem cell markers in MSCALL, MSCnsALL and HSCALL cell linesCD105CD13CD73CD34CD45OCT4NANOGSOX2KERATINLIFDAPKCOX2BCR-ABLIL-6P-Actin
Genes (12): DAPK1 LIF ANPEP NANOG PTPRC NT5E CD34 SOX2 IL6 POU5F1 MT-CO2 ABL1
